Gene lists read by software from the paper's tables and supplementary files (Rummagene). Names were converted to human gene symbols, whatever the organism studied; row order is not kept.

Genes (296): VWA1, ZSWIM4, ACLY, CDCA8, AMD1, IL17RB, EVL, SLC7A11, IFIT1, POLDIP3, INSIG1, RNF145, KLF2, VGF, CCL5, RTN3, RIPPLY2, ARHGEF7, NT5C3A, IFITM1, NETO2, KIF23, CX3CL1, RHOU, XXYLT1, CMTM6, XAF1, GOSR1, SRPK2, ZBTB4, POFUT1, CSTPP1, MAP3K20, KIF3B, EEIG1, H2AC19, CTDSP1, CD44, COMMD10, METTL21A, IRF9, PRDX6, CTDSP2, CCNYL1, CDKN1A, NCR3LG1, OAS2, ABCB6, ALG13, BCAS4, ATG4A, ZFYVE26, CCL20, LYST, CKAP4, OPN3, PTBP3, PBX3, GPX7, EPSTI1, ITGA3, TENT5C, SLC36A1, HAS3, MXRA5, HSBP1, TICAM1, RBIS, SP1, TCIRG1, PPP2R2B, PAIP2, IFI27, AKTIP, IFIT2, NLK, TMEM151A, SP100, SP110, DIAPH3, MX1, BAZ2B, RAC1, MRPS6, MRPL13, MYBL1, HELZ2, ETS2, PFN2, PLEKHM1, IFNL1, IL27RA, SLC30A5, FBXW11, CASP4, GBP4, RAB5B, RAB3IL1, CERK, SAMD9, RASA1, ADAR, MRPL19, TMEM167A, SLC12A2, IFNL3, USP12, NME4, PHF19, GTSE1, DAGLB, TNFRSF1B, RALA, CLEC16A, COL5A2, TYMP, ZCCHC7, CASP1, CORO6, TDRD7, OAS1, KLC1, LHPP, NAMPT, SLC15A3, RAP1GAP, DHX58, CREBRF, SOD2, STX11, ZC3HAV1, EGR1, APOL3, CAV1, FAM120A, RPS6KB1, CCM2L, ACCS, HNRNPH3, ELP4, IRF7, CHDH, SSTR2, ADARB1, E2F5, NUMB, RUMY4, LAMC2, UBFD1, PARP9, CXCL8, CNN2, H4C3, FBXO32, SLFN11, ZNFX1, SPHK1, FAAP20, EFEMP1, ASPH, PARP14, EIF4B, CALML4, LDAF1, ALDH1A3, ADD3, UBA2, B2M, PPP2R1B, BTBD3, UAP1, PRKCA, GDF15, GNB5, SLC67A1, SFN, CCDC32, RHEB, TUBA4A, SF3B4, SPAST, CXCL1, HACD3, SMAD5, F2RL2, PLAGL2, EAF1, CDKN2D, KRT18, NR2F6, MTHFD1L, DGKD, WDR26, FBLN1, ARL6IP1, TMC6, PEMT, CPD, FBXO17, ZNF483, DHRS3, DICER1, DHX33, BCL6, NT5DC1, TTC9B, SYT11, H2AC18, SRP9, MAPK8IP2, NRG1, DROSHA, FAM13B, UBQLN1, SYP, FAF1, TMEM140, KCNMA1, ATF3, MELK, SMARCD1, MSI2, IFI44L, H2BC5, DENND2B, NEBL, UBIAD1, ZNF318, CATSPER2, GSTP1, OSTC, ARPC5, NFKB2, MNT, LONP2, ATP2B4, MLLT6, OASL, PLSCR1, ARMCX5, SOX4, ISG15, H2AC20, ABHD11, NEURL3, PTBP2, DTL, FN3KRP, AHNAK, UBE2L6, BST2, SPAG9, CDK6, TOMM34, TTPAL, IFI6, CREB1, SLC44A2, HOXC4, IFIH1, CAPN12, MAP1S, FXYD5, ISG20, ACOT7, PCDH7, CAVIN1, NRIP3, MTO1, DTX3, ELL, ABHD2, CA8, VPS26A, MYO3B, IFNL2, IDH1, PARP12, ANO6, CTBP2, COL11A1, IFIT3, PTPMT1, HERC5, DUSP19, PNMA3, ACACA, TAF12, NCAPD2, MICB, LGALS8, MCFD2, LRP8, ARL14, ERCC1, HMOX1
Column: LSA-2021-01139_TableS6.xls-S6-1-Table_S6_Candidates_of_HOTAIR_and_YBX1_co-regulated_genes

Genes (1313): TRIM44, FMO5, CPNE3, SLC31A1, CASP8AP2, SPDYA, CLDN1, NUDT21, NEIL3, DOCK7, EAF1, MAP4K4, BEND7, ITGA6, PCGF6, NEDD4, CMPK1, ESF1, ORC2, HSD17B4, VAMP4, BHLHE40, ABL2, PDS5A, CAMLG, LYRM7, FOXD3, KDM3A, LRIF1, UAP1, HLF, EIF4B, JMJD1C, CNOT4, ACTR10, CCDC66, ABHD18, DNAI4, NUDT4, ABHD15, ZNF461, SRRM1, CEP120, USP14, SREK1IP1, H2AZ2, H2AC6, SORD, CMTR2, TNKS, KDM6A, CALML4, ITGA1, NAP1L1, HIF1A, ALDH18A1, ZNF501, SFXN4, MFSD8, MAGOHB, GJA3, TMEM158, C5orf15, STK38L, ZNF711, NHERF2, CYRIB, KIAA0040, FAM20A, ICE1, ATXN7L1, AP1S3, MLLT10, CCNG2, CNKSR1, CCDC34, AFF4, TAF2, SUB1, RABL3, RRP1B, ATG2B, SLAIN2, POC5, PNN, GOLGA8A, RBL2, PCDH11Y, U2SURP, KIF20B, STAG2, CCNC, ZNF512, LACTB, SIAH1, THAP12, JRKL, SCPEP1, KIF21A, ZNF420, TMEM135, FOXN2, VPS45, TBC1D31, ZNF451, DENND11, MBTD1, PDS5B, PRELID3B, PCDHA12, MGARP, UNC93A, ANKMY2, LZTFL1, ARHGAP11A, RAP2C, ARSH, ETHE1, TGM6, UTP6, ZNF404, ANAPC1, SETD2, GOLGA1, DCAF12, STK17B, DDIAS, ZNF236, DIP2B, DCTN4, ABI2, MED23, TMPO, TRMT61B, MAPKAP1, ERI2, UBXN4, SCML1, SLC4A4, LAPTM4B, M6PR, LRRC8B, ZCCHC14, WDSUB1, SEMA3E, SLC40A1, ERMAP, CLCA4, ZNF181, AHR, WDR75, RREB1, SLC35A1, CASD1, SMARCA5, CDIN1, KLHL7, LRRC17, PRRC1, KIF18A, SLC24A1, ZNF684, KLF10, SERPINE2, PLPP3, CTCF, FMR1, ANXA11, ATP5F1E, PKN2, CSNK1A1, BLTP1, MRPL42, TRIM2, SRSF7, HLTF, CNTRL, SLF2, NOAZFP, ZNF83, ZNF45, NIFK, SLC7A6, HYCC2, PALB2, TRPV1, TAF4, PACRGL, FBXW2, USP37, ACBD3, MAP3K5, SLC39A10, DNAJC28, SPEN, TACC1, MAP7, DEPDC1, UQCRB, EYA1, PIGK, BANF1, STAG1, NCBP3, TRIM59, CEP68, PI4K2B, BPNT2, CTAGE1, TNRC6A, BTNL2, ZNF442, SNX3, FKTN, LCA5, HBP1, TFCP2, BPIFB1, CSPP1, DSP, NPPC, HOOK1, GABPA, JADE2, GOLGA4, OMA1, TULP3, WDR89, ASAP2, NEK1, PDHX, SMARCAD1, ZNF761, SACM1L, TNRC18, RAB18, FRMD3, ALDH5A1, HSPB6, TRARG1, DRAM2, RIMS2, SREK1, AFF1, NPAT, CD164, UPF3B, KIF20A, RAB8B, RPL22, FAM8A1, SMC5, CCDC121, TMED6, ABCA12, ACSL4, CELSR2, LTBP1, KIF23, PHF20L1, TXNDC16, TMTC3, BTF3L4, HOMER1, SOX8, WDR5B, CUL3, NUP58, SLC35A3, RNF114, CNTNAP2, GABRA5, ZBED8, PGGT1B, SGPP1, RAPGEF6, CYBRD1, USP6, ASF1A, CRYZ, NEURL1B, PTGS2, CEP76, AGK, MED22, EFNB2, MSL3, SMG1, TULP4, PSD3, NKX6-3, RRAGC, HMG20A, ATP6V1B2, USP15, CEACAM16, SOSTDC1, PTP4A1, NR1D2, SASH1, EHHADH, ELOVL4, SLTM, DCP2, SHQ1, TRIOBP, PDSS2, MCM10, ZC3H11A, CDC14B, C5orf34, BLNK, MIS18BP1, ARL13B, NIPBL, KDM1B, MYO6, C1QTNF3, MAGI1, RHOT1, MEMO1, BCKDHB, USP10, RALGAPB, STOX1, DCUN1D4, SLC4A7, GPSM2, BCL6, SRSF11, FGF7, ALAD, ELAVL1, NUF2, NUDT10, YES1, BDP1, RASA1, KIF11, FREM2, SNIP1, ABCE1, ADGRF5, RSBN1, SUDS3, RRS1, PHTF2, MTFR1, ARRDC4, CHAMP1, DPY19L1, GPBP1L1, GPATCH8, DCK, ITIH5, FKBP5, ERCC6L, CAND1, MAP1LC3B, INTS6L, ATP6V0D2, KDM7A, LRCH2, VCPKMT, PPARGC1A, FAF2, PPP4R3B, DUS4L, MTMR12, LINS1, ZBTB39, AASDHPPT, EOGT, CXXC4, PATL1, HBS1L, PHLDB2, BDNF, GALNT7, NUS1, ZNF280D, HMGXB4, IKZF5, G2E3, CNBP, NAPSA, TAS1R2, AMOT, MINPP1, BPIFC, ZFC3H1, GNA13, INTS13, ANLN, ISCA1, BPTF, MBIP, SMS, UBE3D, MYCL, BLTP3B, KCTD3, RIF1, KLHL24, BBS7, TPM3, ACVR1, PRKCB, BMI1, FEZ2, GFM2, PAK2, ZNF529, NAP1L2, APPL1, TMED5, XPO1, PRRC2C, KLHL41, FAM135A, CSNK1A1L, SLC16A9, XPOT, BET1, SH2D3A, RAP1GAP2, RAC1, SLC29A1, FOXG1, TTC28, MEAK7, SSMEM1, CREBL2, AIDA, CDC37L1, ZDHHC3, NFATC1, SELENOT, SCHIP1, OPA1, IL1R1, PPP2CB, BTBD1, SCOC, XRRA1, FIGNL1, UBR3, STXBP5, PITPNC1, MIA3, SLC35F5, TBL1XR1, NCOA3, PPAT, DCUN1D2, BUB1, MICAL3, TFAM, SNRNP48, TMEM38B, ENAH, PRDM4, TOP1, MATR3, OR10K1, SLC35G1, DZIP1, TAS2R10, SPIN3, KIF2A, USP24, PLEKHG1, DDX60, SPDL1, CLASP2, TCERG1, ETV1, NPEPPS, NXT2, PIBF1, RIPK3, SSX1, ANXA10, HNRNPLL, BMAL1, TUT7, PIKFYVE, TMEM87B, ZHX1, GOLGA8F, ZMAT3, ANP32A, EXOC6B, RAD17, MOB3B, EP400, TDG, HSPH1, PLS1, CCPG1, PPP1R2, FRMD4A, ZCWPW2, TM7SF3, HNRNPD, KCMF1, TICRR, SPRTN, GOLGB1, PDCL, TOMM20, RNF14, CAMSAP1, GPR160, RPL15, TTC9, ABCA10, KRTAP19-2, ZNF331, BEND6, MUCL1, PFN2, ILF3, NSD3, GNB4, MTCH2, ADAT2, PDPK1, CLDND1, PAN3, PAQR3, CPD, TAF5L, RAB28, PHKA1, DNAJC13, GAD1, GCOM1, PRRG1, ZNFX1, ARCN1, TBK1, ZC3H15, NAA30, KDM4C, CD9, SMARCA2, RIMKLB, PARP1, ABHD17C, SCN7A, YEATS4, FCGBP, SERAC1, RBM26, SUPT16H, UHRF2, PPP4R2, NBN, PPTC7, BCCIP, LRRC63, ODAPH, CRTAP, ABCB10, PHF3, BACH1, CAPRIN1, SANBR, WASF3, ANKIB1, KBTBD2, BOD1L1, PTBP2, CAMSAP2, CHIC1, KCNMB2, TRA2A, CNOT6L, AK3, RWDD4, ACSL1, SRSF10, NFIA, CYP4X1, HMGN5, PIGN, RDX, TMTC2, TPMT, MAML1, ZNF211, BZW1, KHDC4, TSLIG2, FOXK1, RAP2A, SLC38A2, SIKE1, SYNE1, SS18L1, NOS1AP, COX15, CDS1, ABI1, ZNF285, FBXL3, ANKDD1B, ZSCAN25, ARHGAP12, OSBPL8, THAP2, GNA11, SNX13, ZNF248, ZBTB6, HS3ST3B1, GABPB1, NUFIP1, SNX29, NCK1, CCT5, MTCL1, MTM1, RBM7, SLC16A6, TMEM245, CDHR5, CSGALNACT2, PSMD5, NCKAP1, SLC9A9, RAG1, POSTN, PRRG3, INTS2, CLNS1A, ZNF302, EXOC1, MANEA, ST18, ALG2, FIGN, RANBP6, SLC24A4, SMAD2, FGFBP3, PMS1, IL36R, MYEF2, LEO1, GAS1, ANKRD46, TRAPPC11, C9orf40, PEG10, NR2C1, FAR1, POLR1D, RBL1, RUMY4, ZBED4, LPAR4, ECPAS, TIGD7, CABCOCO1, PEX1, CACUL1, ZNF273, DYNC1LI1, CTAGE4, PALM2AKAP2, MYF5, XPO4, GAL3ST4, CARD9, GPNMB, MFHAS1, EIF4G2, TRNT1, DIPK2A, GNAI1, TSPAN32, PCDH10, LHX3, NMRK2, ORC4, USP31, EID2B, XPR1, GUCY1B1, ANKRD40, MT1F, MPDZ, ASB7, HEY1, PLS3, SRBD1, ATP2C1, ANXA4, TMEM176B, AASDH, HOXC13, PARP11, TOPORS, SMCO3, EDNRA, ZNF44, E2F5, KIF15, EIF2S2, LARP1B, WDFY1, CNOT7, AMN1, ECT2, RRAGB, ZNF780A, SFRP1, FAM133B, SPEF2, WDR33, PNRC2, ADO, USP8, ADAMTS3, ADAP2, IARS1, GPM6B, TRAPPC13, NRIP3, ENPP2, GLUD2, CNNM1, AMFR, TBC1D3B, ZFP37, ANP32E, COPS7B, NAV1, OXR1, FASTKD3, PRIMPOL, COMMD2, PCK2, ZNRF3, BBS10, KRT6B, RRM2, CEP97, CCDC112, KY, PLSCR4, RNF44, PLCL2, ACAT1, PIK3CG, CFAP44, TBC1D4, GIMAP6, DDX21, MCCC2, PUS10, PPHLN1, PTGES3, ZNF382, MISO1, FGD6, THOC2, BIRC2, MYCN, AFTPH, NT5E, NUDT7, B3GNT2, HDAC9, MTRR, SERP1, BCOR, APPL2, AK9, ZSCAN32, SEC62, PSPC1, LIFR, SPATA31H1, PEX3, AGPAT3, COG3, CEP83, SBF2, NKAIN2, RGPD5, WNT9A, GPD2, NFIC, CKAP5, BTAF1, WNK3, HSD3B7, LIMCH1, CHD1, EMB, MAPK8, CCDC15, MAT2B, ZNF142, NHLRC3, NUP160, NKX3-2, TMX4, SPAST, USPL1, TYW3, YIPF4, CCNT2, TBX2, ZNF365, PIGW, SCML2, PHF10, SLC30A9, CYP3A7, FAM76A, SESN1, ENPP4, HEATR5A, CDC42BPA, KIDINS220, CLK4, TARS3, GLCE, ARPP19, RSPH4A, RIT2, RHEB, DDX3X, CEP170, PLAGL2, MYO1D, ATG5, ACER3, KMT5B, RPAP3, PKD2, LRTOMT, MTARC1, WDR36, CAPZA1, TAB3, SPATA2, USP28, BAZ2B, PRMT3, MECP2, PARD6B, KLRG1, MAPK6, CCSER2, DEF8, DNA2, GM2A, DNAJB6, CUL4B, SLCO1C1, TRMT11, PRMT9, CEP44, SNCAIP, KAT2B, KRAS, SNX16, KIAA1671, TMEM131, SPTY2D1, MPHOSPH9, VMA21, UBA3, PPP1CC, EIF4E, LATS2, DPYD, TSN, ZNF638, RALA, CCDC138, B4GALNT3, ARF6, NSUN6, NAGA, MSANTD2, RNF32, ZDHHC5, ZNF776, MFAP3L, NBPF3, POLR1B, MOCS2, MTPAP, SLC22A5, BMPR1A, WDR26, IPO11, PIP5K1C, CDKAL1, TSPAN13, PRPF39, TOP2A, HACE1, TOMM70, WIPF3, ZNF577, AJAP1, MTMR1, SLC9D1, CIART, ZFAND3, PPARGC1B, ZMYM6, FIG4, ZNG1E, AMMECR1, EIF2AK3, SCP2, ZNF606, PAM, UTP18, SRGAP3, ZNF146, LIG4, DHX57, PSMD10, SMARCD1, VDAC1, PPM1H, USP25, ESCO1, ADAM17, ENOPH1, BRWD1, PPP2R5A, MBOAT2, PKP4, LSS, SLC7A4, PROK2, NIBAN3, EXOC2, APBB2, FZD5, HMGN4, AQR, IGFN1, CLEC2D, CPEB2, ST13, FOXN3, SHLD2, CCDC85C, CNTNAP3, PAPSS1, CCDC43, SEMA6A, APC, DLG1, PLA2G4A, ZNF658, METAP2, EHBP1, ARSK, ZNF25, SLC39A6, SLC6A9, ARID4A, TAOK3, RNASE8, RTN3, SMC3, PRKDC, RCOR3, CCNY, SASS6, CNOT12, ITSN1, SERBP1, CNEP1R1, ARID4B, PIGA, RMND5A, LRBA, CTU1, SETD7, LRRC14B, PARG, BCAT2, WNT1, PDZD2, FBRSL1, PCGF3, LCE4A, GCH1, SETD3, BCL7A, PRR14, ZCCHC7, GLDC, CHAC2, USP45, KATNBL1, FEM1A, OR52B4, TXLNB, LAMP2, SAMHD1, RPP30, RNMT, CDK8, PHC1, SEC63, AHCTF1, DZIP3, ATP7B, PTK2, ZSWIM6, CBL, OTULINL, BICRA, HNRNPF, TARDBP, API5, SCYL2, VCX2, NEDD4L, C5orf22, LRRC58, KCTD1, MARCHF5, CADPS2, PER3, PTPN11, KHSRP, SLC18B1, TMEM64, PRKAB2, B4GALT6, NFKBIZ, UBE2N, CREBZF, PI15, ZRANB3, KLF5, SYCE3, EXTL2, TTC33, PIK3CA, NF1, FBXO34, ZNF354A, SYNJ1, RRN3, GBP3, PARD6G, PROS1, ACAP2, DKK2, SHPRH, STAM, RNF146, CPNE8, SPATA31F1, SUCLA2, C1orf115, DHX29, ARRDC5, ZNF23, SDAD1, RBM6, PROSER2, THUMPD1, HCFC1, NPY1R, SGO2, NECAP1, IGF2BP2, VPS13C, AP3S1, RAB10, PLAA, ABRAXAS2, YTHDC1, MRPL1, ANKRD50, ZNF175, ASAP1, FCF1, KCTD18, MAP4K3, WNK2, PRAMEF11, CPEB3, ARL6IP1, MSMO1, UNC45A, SPOPL, ZNF566, PDZRN3, ALS2, SENP1, GAPVD1, CPPED1, ZBTB18, CCDC117, SMG7, RYR2, AGL, RIPK4, SEC23IP, SKA2, CENPE, HAUS5, KLHL42, ZNF223, CHD9, HDAC2, TBC1D8, NIPSNAP3B, SLC30A7, FAT4, PRKAR2B, RBMX2, PXYLP1, DHX32, BAZ1A, SLC18A1, SPRED2, MED20, GDAP1L1, PPFIA2, FCHSD2, HYCC1, NPTN, STX3, CC2D2A, TBC1D14, ICE2, TRMT10A, SAXO6, SLC35B3, AGFG1, FOXJ2, TSEN15, TAS2R8, ZMYM1, CATSPERD, FBXL12, SCGB1C1, TRIM14, CWC22, ACSM3, NRIP1, RAB11A, RAB5B, ZFR, SSTR2, CCNG1, ANKRD13C, CPED1, OSBPL3, ZNF627, ZNF28, RNF17, MAK16, SLC1A6, SAP30L, TPR, PRUNE1, PPIP5K2, WDR44, ANGEL1, SLC16A10, ADAM11, ADSS2, KIAA0319, FUBP3, FZD3, TMEM50A, ZBTB1, UPF2, RAVER2, METTL14, SH3BGRL2, DST, MARK1, SETD1B, CSMD3, TTK, TIGIT, CLN8, SHOC2, MINDY3, TRIM37, NMD3, ZFP91, DEPDC1B, EXO1, GOLPH3, NKAPD1, IRS1, PLK4, CLK1, ATG4C, CHERP, NRP1, LSM12, ZNF644, ZNF227, CCDC7, TMEM168, PRIM2, ALKBH1, CCDC14, TRPM7, CGGBP1, SLC66A2, FAM114A2, ZNF541, CDK14, TET1, USP44, GPALPP1, VPS4B, SLC10A7, CNBD1, ANKRD10, STYX, AP1AR, PCNX4, BMS1, SENP6, CYB5B, ZNF235, LRRFIP2, FAM177B, CDC73, GRIP1, OTUD4, FOXD4, MFSD1, OTOP1, SOCS6, NAALAD2, HAPLN4, SMNDC1, TP53RK, ZYG11B, CTNND1, LMBR1, DDX50, SH3GL1, MOBP, BEST3, AKTIP, POLR1F, BAZ2A, ITGBL1, CDYL, DNAAF2, AIRIM, PIK3R4, WDR47, TP53BP2, SP5, IMPACT, INSIG2, OSBP, PIK3CB, ACO1, RAD51AP1, THUMPD2, LTN1, IL1RAP, LCORL, SIRT1, TMEM167B, BRMS1L, MEOX2, CNOT8, PPIP5K1, RANBP9, SWT1, DHFR2, TASOR, MAP3K4, EPHA8, ARHGEF6, CHM, ATPAF1, POC1B, NBPF14, RFC3, EIF4EBP2, PRKCI, EP300, CAPN15, PIWIL4, RCHY1, ELF1, SMC2, HMGCS1, DYNLT3, HEXB, HSD17B11, SEC24D
Column: LSA-2021-01139_TableS6.xls-S6-1-Unnamed_1

Genes (108): PKP4, CLDN19, SPACA4, COL9A1, ANOS1, CDH23, CLDN3, NRP1, MYBPC1, SIGLEC1, SRPX2, TROAP, CLDN22, CLDN10, ITGB2, DCBLD1, CTNNA3, PLXNC1, ARHGAP5, ENTPD1, MUC4, FER, CCR8, CTNNA2, CHST10, NRP2, HAPLN4, CLDN11, SEMA5A, NLGN3, PKP1, SIRPG, COL6A3, FREM3, SELE, SDK2, DSC3, ARVCF, CNTNAP3, ITGB3, JAML, COL16A1, FN1, IFT25, SIGLEC14, JAM3, BCAM, FERMT3, PTPRS, CDHR5, JAM2, ECM2, FAT4, PCDHGB4, NECTIN1, SRCIN1, AMIGO2, THBS3, PCDHGA12, NELL2, SEMA4D, CDH10, DEFB118, PCDH11Y, AGT, COL28A1, AMBP, PCDHA10, FBLN5, PXN, NCAM1, AMTN, KITLG, NFASC, PTK2B, HSPG2, PARVG, MUC5AC, ADGRG1, PCDHA6, CCL4, PCDHGC3, LAMC3, NID2, BTBD9, IGFBP7, NRCAM, ITGB8, COL20A1, PCDHGC4, CDHR4, EMB, IHH, PCDHGB7, PCDH11X, CD96, CNTNAP2, ADAM9, OPCML, ASTN1, COL14A1, CD24, NTM, PDPN, GATA1, NRXN2, PCDHA1, EFS
Column: LSA-2021-01139_TableS6.xls-S6-1-Unnamed_2

Genes (605): TMBIM4, NKAP, SCLT1, NOTCH3, CHST14, FAF2, WNT5B, NFU1, DHX37, IL12RB2, MBTPS2, ZNF276, ARL6IP4, LRFN1, MAP7, SMIM14, PAK2, GPC1, ADAMTS5, MAGEF1, VOPP1, LPCAT1, BCDIN3D, MN1, ACADSB, MSRB2, IQGAP1, LOC728743, KDM1A, HNRNPH2, TOP1MT, ZDHHC4, FAM171A2, CEMIP2, KDM4C, KBTBD3, AGFG2, FOXP4, POFUT1, FLNC, DCP1B, RUSF1, TBC1D10B, COL11A2, CUEDC2, SPINK4, EPN1, FARSB, TNXB, GANAB, ALPG, IL1RAP, LYPD6, ACADM, FGFR3, GARIN1A, SDSL, RRM2B, OGFR, ZC3H6, MED11, DOP1A, C9orf78, MRPS27, SLFN5, RECQL4, MMRN2, SLC9A6, EPHB2, DNAJC13, COL9A2, IFT54, TPM2, GFM2, GNE, MESD, MBD5, ADGRB2, GAS1, ADAM15, PLCH2, ANXA4, SRSF12, QTRT2, SLC4A8, ATG9B, INAVA, NOL9, PPP1R14B, PSMB9, CDC37L1, LIMCH1, SLC2A11, TMEM187, TEKTIP1, ANXA3, SNX32, TUBB4A, MBLAC2, SPOCK2, MAGOHB, MICOS10, SDCCAG8, AK9, GJD3, ELP4, HOXA13, PTER, C6orf89, HEG1, AZI2, KCNJ14, ACKR3, TAS1R3, MORN4, ALDH3B1, ZNF133, CRABP2, RPUSD1, LACTB2, SLC5A3, CASP7, EPB41L3, PTGS2, PIGM, SNRNP35, HDHD2, SKIC3, HOMEZ, PLAAT4, BRPF3, TTC12, PCNX3, TMSB4X, PDGFA, ZBTB10, AJM1, FBXL16, MPV17, INHBE, LUC7L2, PRSS8, PLEC, KCTD17, WFIKKN1, BTN3A3, NTN3, EIF4EBP2, TCF4, METTL8, AKR1C3, CDK14, TGM1, EXTL3, GALNTL6, COX6B2, SLC16A6, MAMDC2, PDK4, DMTN, GTF2E1, SNAP25, ZNF512B, DDX60L, PTPRU, GEMIN8, KCNMB3, ZNF704, UEVLD, FOXM1, GAS7, CDH13, NUDT22, RWDD2B, F8, MPC1, TAMALIN, NIPSNAP1, GPR173, VPS41, SLC38A9, UGCG, FCF1, DENR, JAKMIP3, RASSF2, MYBL1, GLUL, PAGR1, TAF9, VWA7, FEZ2, ESPN, UTP14A, SNX27, GNB3, AP2A1, ANGPTL4, CRYAB, ILRUN, SYTL4, BBOF1, PLAC8L1, THEM4, TCF7L1, ARHGEF3, KIAA0586, DDN, DHX35, BAG5, VWA5A, BICD2, PTGS1, PRELID2, NFATC2, ANXA8, MAPK13, RNF20, SOBP, IER5, PURA, ATPSCKMT, SERPINB5, STC1, NPR3, ME1, H2AC11, MR1, R3HDM1, ALDH8A1, HIPK2, CYP2S1, TNNC1, AOC3, BPHL, RASSF5, EFCAB14, ADAM11, SYCP2, OMA1, LATS2, HGH1, RTN4RL2, ID1, ATOH8, CABYR, TMOD1, KRCC1, MAP2K1, SERPINB8, NACAD, ZKSCAN3, MKRN3, RAC1, ARPIN, BICRAL, BCKDHA, EMC2, GINS2, FOSB, AP3S2, DDX60, HIF1A, TRAK2, B4GALT1, SIPA1L1, PYM1, TGFBI, WDR82, BMP2, STYXL1, DUSP6, ASPDH, MKNK2, PKDCC, ARMH1, DNASE1, PLGRKT, TBC1D5, RUNX3, ALMS1, TBKBP1, TTC21A, KRT81, PTN, STEAP4, NOG, WNT6, CTSZ, ZDHHC5, NRG2, SRP9, WDR19, ST3GAL3, SRBD1, EIF3A, AKR1C1, TM4SF1, ARHGAP33, PLPP6, ZSCAN30, PALM2AKAP2, C3orf52, PLS1, PTCD2, STX1B, COG6, CAMK2A, EDNRB, CDS2, SLC3A2, DMBX1, MCF2L, IQSEC2, TBC1D9, KLRG1, SLCO3A1, HRH1, B9D1, UBE3B, HECW1, PPIG, PORCN, GPATCH11, GALE, DNAL4, OTOF, TPM4, LMTK1, LOX, PERP, INSL4, PAFAH1B2, RBM25, RGS19, ENTPD5, ANXA1, ID2, AGPAT1, SPTB, AMN, RAD51B, SLC30A7, AVIL, PPP6R1, POLR3GL, AMMECR1, WBP4, TMEM81, ANKRD46, ITGB4, YPEL5, PODXL2, MIX23, RABL3, WDFY3, PIP5K1B, ERMAP, P2RX2, RAB6A, DNAJC8, THAP12, FAM43A, MTMR2, NEU4, LRP3, SLCO2A1, BLCAP, DRC9, H2BC21, RNPEPL1, IL4R, C1QTNF12, STARD10, PSCA, TRIM66, MARS2, LDAH, APOLD1, ZFP36, LTBP1, PRDX4, AKR1C2, MC1R, CYP27A1, HEATR5A, KRT16, RBM20, CDKN1C, CYB5R4, MANBA, UHMK1, GTF3A, CEP135, TERT, MPP7, TNS2, CBX5, CCDC32, CA12, FAM184B, DZANK1, FOXE1, PDGFRB, G3BP2, LRRC20, SLC1A1, COL5A1, VPS35L, SEC23B, LCMT2, TK2, PSMA6, MRFAP1L1, ARNT2, WASHC5, PDK3, DYNC2LI1, RIMKLA, TPR, IL11, RAB7A, MXD1, GDF15, SNAI2, BCAN, MED20, IQCN, GM2A, ZKSCAN2, TMT1A, NMRK1, SERPINE2, HMGCL, ANKRD18B, GARIN5B, RAB13, DTX3L, ZNF35, CCDC191, C1QL4, TM7SF3, MCFD2, YJEFN3, ZNF205, GDPD1, MCRIP1, LMLN, AOC2, PDGFRL, NEIL2, KATNAL2, IFIT1, WARS1, EHHADH, BRWD3, TGM2, DMXL2, PXYLP1, EDNRA, CSK, TCEAL4, ATP6V1D, C7orf25, MRPS18C, SV2B, OSGEPL1, ACSS2, OVGP1, H2AC6, ZC3H13, CCL5, NFATC4, FAM174C, ETFB, ID3, SNRNP48, ABCA5, TBCK, UBE2V2, NIPA1, BMP8B, P2RX6, SPNS2, CTPS1, MYL12A, TSC22D1, NUDT7, NEXN, GRIN1, NCOA5, FOXF2, ADGRG1, PEX1, IGFN1, DRD4, TCP11L2, MYBL2, CRB2, CA5B, CLCN4, GALNT2, GLP2R, INTU, PRRT1, ATR, PDE10A, RIDA, TRIM54, CBX7, ANKRD18A, BLOC1S3, ARSI, PTPRJ, PANX2, SERTAD4, BHLHE41, CTIF, SLC35D1, NKAIN4, ZNF76, ZNF74, TSPYL4, FIP1L1, STPG1, ALPK2, CDC73, IK, SEL1L, XPNPEP1, TUBA1A, SLCO1C1, DUSP2, VAMP8, IGFBP4, LAMTOR1, TBCEL, EPDR1, KCNQ2, CFAP263, ARHGEF37, TMT1B, ITGB3, R3HDM2, STN1, GANC, MTA1, ELMOD2, TLE6, SNCG, FOS, PLD1, TAF15, TBC1D8B, GOLGA7, DYNLT2B, WDFY2, METAP1D, UBXN1, FBLN5, RBM15B, TBXA2R, THNSL1, ENOX2, NHERF2, ABCC3, ALPK3, SNRPD2, STAT5A, GPR137C, C8G, MORN1, BCL7A, BABAM2, RNF5, GNAT2, KCNK3, ADCK1, NES, ALAD, SHFL, IFT43, EXOC6B, PYROXD2, XPNPEP3, ICMT, ZNF23, ZNF695, CHTF18, WDR45B, SP4, RBKS, TOMM22, C15orf40, ETS1, SALL4, RCAN1, BBS10, PITX1, SCARA3, ARHGEF12, CPT1C, SRGAP2, ICA1, EHF
Column: LSA-2021-01139_TableS6.xls-S6-1-Unnamed_3

Genes (291): AP2A1, PTER, ATP5IF1, IL1RAP, LMNB2, ZCCHC3, CTSZ, OLR1, TGFBR1, TBCK, PSMB9, EHHADH, TSR3, DIABLO, CTTN, SULT1A1, WDR45, STMN1, LPCAT1, BAG5, BECN1, WBP11, CDK5RAP2, PTBP2, OBSL1, CUEDC2, FNBP1, USP22, STX10, YAP1, ALDH3B1, NUCLEOLIN, CLIP1, PLCB4, AP2S1, OSBPL3, STX18, CDV3, COX6B1, RPL23A, DDX52, PSCA, ATP2B4, UBE3B, AP2M1, PTP4A1, ICMT, DDHD1, AMDHD2, H1-0, TOMM20, TPM4, HSPE1, AP3D1, AHCYL1, RPLP2, B4GALT1, TCEAL4, MRPL49, LSM1, NUDCD3, CAMK1D, P3H4, ADCY9, GFM1, AFAP1, NFIB, ELMOD2, ALAD, QTRT2, CDK6, ME1, RBM5, PFDN6, COL5A1, CHST14, SCARA3, POMK, RHOB, FKBP5, HMGA1, PHLPP2, SLC30A1, CCND1, POU2F1, UBE2E1, GADD45GIP1, TTC33, UBE2T, PITX1, MYO9B, C9orf78, WDR70, NOL6, PALM2AKAP2, LIMA1, PRSS21, PCLAF, NHERF2, DCP1A, PPIG, XTBD1, VWA5A, PPP6R1, NDE1, GPATCH4, PAIP2, MDC1, EML2, HMMR, SLFN5, ARFIP1, RIGI, TBC1D9B, TACC3, ZC3H18, POFUT1, ZDHHC5, KRT9, HSPA12A, TK1, GPX1, BCL2L1, QSOX2, GNE, H2AC21, MET, CDKN2A, SHTN1, BLOC1S3, MAP7, PXYLP1, GANAB, FAH, CDS2, MBLAC2, IFIT2, TOR1B, IMPA1, DDX60, FABP3, STX12, GALNT2, MAP4K5, ALYREF, HEG1, PCYOX1L, RAB3D, VPS41, UQCRB, CSK, GLT8D1, MTSS2, CAPN15, DLG5, EPB41, VPS39, PDE3A, SRP14, EPDR1, TRIOBP, PIBF1, CRABP2, LIMCH1, TRIR, VAMP8, BCAR1, RASA3, NSRP1, ITPRIP, ZNF512B, CTSB, AGFG2, CNNM4, PHF10, NFX1, MRPL41, UQCC3, CRIP1, PLAUR, CASP7, SELENOH, SETD7, ZC3H13, CLDND1, XPNPEP1, MRPL12, BICD2, TBC1D17, AGPAT1, UPF3B, PTPRJ, AKT1, GRPEL2, YLPM1, UPP1, SNRPC, C1orf198, TBC1D10B, EFEMP1, RIMKLB, BAD, PARP4, SETD3, TOMM5, SRSF9, STEAP4, KRT80, HYPK, SRRM1, MANBA, STAT5A, HIF1AN, NUCKS1, BBX, ADAM15, EPB41L3, SUN2, CLTB, VAV2, PRKRA, FKBP14, MESD, SLC39A14, FLNA, CDC37L1, PROCR, TM7SF3, PCMTD1, PDK3, DDX41, MAP2K1, MYL9, TSC22D1, DAG1, PAFAH1B2, ELMO2, WBP2, RAB13, PODXL, YTHDF1, PRPF40A, MVP, H1-2, ATP9A, MINDY3, SNX27, FAF2, HSDL2, AP1G2, NCCRP1, WDR45B, RRN3, PNN, MFN1, NMD3, TRIM26, PRKD3, CREB1, EPN1, OGFR, CHKA, G3BP2, MTA1, CYTH1, MPP7, SH2B1, POMP, KANK2, IGF1R, ZC3H8, NENF, AAGAB, EHBP1L1, HNMT, USP11, NOL9, HMGCL, BPHL, ORC2, PPIL4, JTB, RAB4B, SRGAP2, ERO1A, RAC1, RBM25, SLC33A1, VAPB, KRT81, ANKMY2
Column: LSA-2021-01139_TableS6.xls-S6-1-Unnamed_4

Genes (163): SF3B6, DAP3, SF3B4, PDLIM5, LUC7L2, ATP5ME, NDUFS4, MGMT, KRT5, TBL2, TPM4, SCFD1, TIMCC, FKBP2, RTCB, LONP1, PIN4, HNRNPH2, ILF2, SDF2L1, PYCR2, TSFM, FBL, NUDCD1, RPS5, GCN1, GPX4, TMED9, CYB5R1, SRPRB, SNX2, GNAI3, EIF1AD, HNRNPA2B1, CD2AP, OSTF1, ARPC1B, DNAJB1, ARL1, SRP72, RAB13, ERH, C1QBP, KRT1, ERLIN2, THUMPD1, CHMP4B, NAA15, IDH2, KRT10, RPL36AL, SPRYD4, DDAH2, HEXA, ATP5F1D, DNAJA2, GGCT, VPS25, CCAR2, RHOG, PURB, NDUFS2, NAP1L4, GALNT2, ABCF2, ATP5F1A, ALDH18A1, KRT9, PNO1, POTEJ, PCK2, DCPS, SMC1A, MT-CO2, RRM1, EPRS1, ACOT1, EHD4, SSRP1, ACTR3, NNMT, NUDT15, VIM, NUBP1, HNRNPC, KRT16, RPS26, COLGALT1, IKBIP, RAE1, PSMD5, NIP7, COXFA4, PTP4A1, PSMD10, ZNF574, MOSPD1, UQCRQ, TKFC, TBCD, RRBP1, XPNPEP1, CGA, PSMB3, S100A13, GNAI2, DEK, ALDH7A1, TOP1, NDUFV2, SPCS2, DLD, TMPO, GPD2, PFAS, LAP3, PSMD2, IARS2, KRT14, RPSA, CBFB, ADSL, DIAPH1, MARCKS, PAPSS1, EIF3F, DYNLRB1, BLVRA, SRP54, VASP, ARL3, TOMM34, CPVL, XPOT, PTPN1, PDIA4, MRPL49, DPM1, RCN1, AIP, RPL27, MCM4, TPP2, SERPINB6, TRIP13, FARSB, XPO1, CHD3, STAT5B, MRPS7, MED20, SNRPA, PFN2, CDC5L, ADISSP, TXNRD1, VDAC3, ECHDC1, NTPCR, KRT2, FAM3C, NASP, RBM12
Column: LSA-2021-01139_TableS6.xls-S6-1-Unnamed_5

Genes (91): HBB, KRT6B, ALPP, KRT15, RPS17, RPL29, EEF1D, RPL38, JUP, H2AC4, RPL4, CCT3, NOLC1, PRPF6, PDIA3, SF3B2, ACTN1, DDX46, XRCC5, RPS23, MATR3, CDC5L, ARL6IP4, RPL19, HSP90AA1, ENO1, FSCN1, SYNCRIP, PCBP2, ATAD3A, RAN, CPSF7, HNRNPC, SRSF10, U2AF2, NUP88, RPL13, LUC7L2, API5, RPN1, GAPDH, HSPA8, RBBP4, ALDH18A1, XRCC6, RPL9, RPL32, FUBP3, RPL27A, KRT79, TRA2B, RPL21, SF3A3, HBD, EIF4A1, CSTF2, TXNRD1, GNL2, RTCB, SERPINH1, PLOD3, RPS3, ACIN1, GPI, HDAC1, ACADVL, NUCLEOLIN, ARG1, CCT6A, CPSF6, DHX15, FBL, HADHA, TBX3, SRRM2, ALB, RPL14, RCC1, ACTA1, YBX1, TUBB4A, RPL28, MSN, HSP90B1, SF3B4, HBA2, CCT5, HBG2, RPL22, BUB3, HSPD1
Column: LSA-2021-01139_TableS6.xls-S6-1-Unnamed_6

Paper: PMC8321693 (part 1 of 3)
